Paper: PMC8371260 (part 3 of 3)
Source: Rummagene, which extracts columns of genes from supplementary tables. Genes are given as human symbols even where the study used another organism, and not in the table's order.

Column: NIHMS1727190-supplement-3.xls-Downregulatedin_UWB1_289BRCA1MU-Supplementary_Table_S2_related_to_Figure_1_Significantly_upregulated_and_downregulated_proteins_in_BRCA1-deficient_cell_lines
Caption: by forced expression of BRCA1WT (Figures 1B, 1C, S1A, and S1B; Tables S1 and **S2**)
Genes (702): PXDN, SLC7A1, GTPBP4, HNRNPA0, CSE1L, NDUFS7, HARS1, CDH6, EPHX4, GTPBP3, URI1, HAUS6, TPRN, CD109, NT5C3A, BDH1, RLIG1, PCNP, EXD2, CLINT1, SLC7A8, HOOK1, TPM1, PPME1, IARS1, FHL1, DLGAP5, KIF2A, MOB1A, GPC4, CAP1, IPO5, NAA15, CERT1, DDX24, SKIC3, PLS1, RAB21, PATJ, HBS1L, UBE2K, ACAT2, FOCAD, PFKFB3, ADD1, DCK, TMEM201, MFN2, CMAS, TP53RK, TACC2, RNGTT, PDLIM1, MAPK13, ERC1, WDSUB1, ACSL1, MAPK14, CANX, BCAR1, DOCK7, SAR1B, STX7, NAPA, CDK13, SORL1, CLASP2, CNOT10, FHIP1A, PYROXD1, RCC1, DDX27, SPTLC1, SSB, EMC1, NUP50, ITGB5, PHC2, PSMA1, XPO1, SNX18, SCNN1A, ADGRL2, SRA1, PFN2, NELFCD, AP3S1, SNX2, SH3GL1, FAM50A, GCLM, PPIP5K2, SLC12A2, SCAMP1, TRHDE, PHKA2, ACP1, LMNB1, EARS2, TAMM41, SPDL1, LRRC8D, NUDCD2, RABGAP1, RPP30, SGPL1, BCL2L1, DIMT1, UPF3B, WDR37, NIFK, PRDX1, GDA, NSDHL, MT-CO3, PTGR1, TSEN34, CPT1A, ZMYM4, IPO11, NCBP1, AAMDC, AK6, ARMC6, GLS, MTCH1, GINS3, HSPA1A, FLNB, BCL10, ETNK1, GRAMD2B, CD63, CYFIP2, CYP51A1, NDUFAF2, MRI1, ZFYVE16, FAS, LDLR, LRRC8A, KRT17, VRK1, SYNJ2BP, DEK, PAPOLA, LARS1, PCNA, USP15, PARD6B, MAP4, RAB6A, RBM42, PEG10, STAMBP, ERP44, TCERG1, AKAP9, NRDC, ACLY, BCAT1, CCT2, STK38, MSH3, MTREX, PKP2, MTHFD2, ATAD3B, PPM1G, CARS2, LARP4B, NUDT5, RBP1, IPO8, STX12, TRNT1, DEPDC1B, HMGN2, YTHDF2, BYSL, APLP2, PHF3, GRB2, ADD3, ABT1, TNPO1, PA2G4, C1orf174, HIGD2A, NDUFS1, SH2B1, ASF1B, UQCRC1, SFXN1, CACYBP, NDUFA7, SUCLG2, SMARCA5, EPHX1, DNTTIP2, SMAD2, DPY30, GABARAPL2, NASP, ATP2B1, CUL5, RDX, ABHD16A, EZR, PLEKHA1, MAP1LC3B, CLSTN1, LARP1, VCP, PELO, TMEM59, OCLN, HMGCS1, OGFRL1, PALLD, AK4, FUBP1, ECE1, ARHGEF2, RERE, DNAJC11, IRS2, LPIN1, CAD, ABHD11, RHPN2, FLOT1, UBR4, RAB10, NDC1, ADNP, PSMA4, KPNA6, YBX3, SLC2A1, MGAT1, NDUFA13, TXNDC12, DHCR7, GLUL, UBAP2, CDC5L, NMD3, GAMT, KARS1, TIGAR, KIF20A, POLR1E, PLCG2, CARMIL1, NDUFS3, NCDN, CCN1, PLAA, GDI2, LRRC40, CTPS1, PTPN14, CCN2, NELFA, BKGD, TMTC3, F3, BRD2, PPCS, CKB, XPO4, SH3PXD2B, DSP, CCDC59, SLC3A2, PM20D2, SEC24A, HEATR1, SPAST, ARHGDIA, SLC35F2, PREP, HK2, SH3GLB2, SOWAHC, TPM4, SUGP2, EED, LLGL2, NPR3, DCUN1D5, SNX6, STAU1, NCBP3, SUPT5H, CYB5B, SRP19, NDUFAF4, MAP7, NDUFS8, UBE2S, CPSF2, NDUFA10, ZMAT2, NDUFA2, UTRN, TFRC, CNOT9, SLC25A13, EPM2AIP1, PALS1, AP3D1, BAG5, STC2, BRD4, YTHDC2, CRYAB, PC, ANKHD1, HSPA4, PTPRF, ATXN2L, ATAD3A, UBXN4, NOP16, RXRB, RPF2, MAP3K20, SLC7A5, MRE11, MAT2B, BCAT2, DNAJB12, DDX46, CCNB1, USP13, ZNF346, TTC9C, TKT, TMEM38B, MDN1, UPF2, ARF4, RARS1, EPCAM, UQCRC2, APTX, RPF1, MACROH2A1, NEK7, ZNF384, LEMD2, CDK4, OXSR1, SRI, UBE2M, DDX5, G6PD, ALDH7A1, HINT1, LUZP1, DIAPH1, RREB1, PWWP2A, ESF1, LEMD3, FLNA, HYOU1, GSR, HK1, IDI1, ATG16L1, MAML2, MGST3, HSPA9, TBCA, PDS5B, ERCC6L, DUSP12, PANK4, TBC1D9B, CCDC47, RCC2, FKBP4, CRIM1, NID2, HPDL, UTP4, PNISR, CDCP1, NCBP2, NOL11, PDHX, DIAPH3, KCTD12, RAB8A, EEF1E1, BSDC1, RAB18, YIPF3, ABCC1, CASKIN2, PAK1IP1, TBL2, PHACTR4, EPB41L2, NDUFB8, UPP1, KIAA0319L, CLPTM1, PCSK9, KIFC1, NDUFS2, SRPK1, CDC50A, MPZL1, USP14, NCAPD2, DHFR, FAF2, SCEL, KPNA2, DUSP3, ABCD3, BLM, SERPINH1, LMAN2, SIPA1L2, CHORDC1, TAOK3, MPHOSPH10, NOL3, PRKCA, CYFIP1, DNAJC7, DHX15, DDX20, AKAP8L, H1-2, MACF1, FAM107B, SAE1, GINS1, DFFB, FSTL1, EFHD1, FAR1, PLCB4, IGF2BP1, ZC3HAV1L, CLIC1, MDC1, IFT25, GNPNAT1, PDE4DIP, MOGS, L2HGDH, GMPPB, RAB4A, HDAC3, SYNE2, THUMPD3, VDAC2, CPNE3, USO1, MKI67, HSD17B4, HNRNPA3, CD9, TBC1D15, BAG3, SPINT2, CUX1, MYO9B, WBP11, POR, CYGB, TF, ARRB1, PCBD1, NCKAP1, IGF2R, PDCD11, UTP15, LNPEP, DHX29, PSIP1, KIFAP3, IRGQ, OGFOD1, NAA16, GNL3L, MRTO4, MON2, ETF1, PRKCI, TRIM32, FASTKD1, RAB3D, PURA, DFFA, BLVRB, EPHA2, PPP2R5E, MID1, CAST, PPP5C, PHB2, EYA3, ACAA2, PDS5A, DLAT, CLASP1, ACSS2, CALR, CDK6, GLMN, GNL2, ENAH, FCHO2, GPRIN1, GPD2, LZIC, SDHB, USP33, CMTR1, PPIL4, BPGM, TCOF1, DNAJC3, CPSF6, GTF3C4, EPS8, S100A4, ARL8B, SHTN1, RRM2, PGM2L1, NUSAP1, DNAJA1, CKAP5, ITGB2, ARHGAP35, KIFC3, FNBP1L, ANKS1A, USP48, SCML2, AP3M1, GOLGA2, THOC3, NAA35, NFIB, TSPAN6, KIF11, CAPZA2, H1-5, GNAQ, RNF214, MED17, DCP1A, JMJD6, MAPK9, PAWR, PVR, PRKAA2, SRP54, ZMPSTE24, NUP35, TANC1, SLC38A1, SND1, LMCD1, ACTR2, CAND1, KIF5B, TUBB2B, EPB41L5, TACSTD2, CHML, GFPT1, GSK3A, DENND4C, MME, TLN1, TMX3, PPP2CA, NCOA7, VDAC1, COA7, DDX49, UTP14A, MAFG, RPAP3, CSRP2, OTULIN, UGDH, CALD1, APPL1, PDIA4, DNAJB14, FNBP1, GLO1, MVD, HEXIM1, NOTCH2, CNOT8, SGMS1, CUL3, AARS1, CAVIN2, PPA1, PRRC2A, BNIP1, VAMP8, ZNF280C, BCLAF1, OSBPL10, VPS29, ATP1B3, NIBAN2, ATP6V0A1, DYNC1I2, ARL3, SLC1A4, YY1, PARD3, AP3B1, SNX5, CBL, PSMD5, DCTPP1, YWHAQ, PTP4A2, PTK7, XPOT, KRR1, ITGB3, PSMC6, PGP, B3GNT3, HMGA2, MAN2A1, GEMIN5, GOT1, ATP1A1, SUZ12, PLEKHA7, PREB, LYAR, ALG8, RAD51AP1, SLC34A2, SDAD1, BZW1, BSG, PCDH19, EIF4G3, PFDN1, SDF2L1, NT5DC1, SACM1L, CERS4, CHD1, BAX, HLTF, NAP1L1, MRPL38, SORT1, S100A2, ISOC1, DYNC1LI2, YARS1, HDAC8, SLC4A7, AJUBA, RBM47, NOP53, SCARB1, KIF2C, CUL2, TIMM23, RO60, ASNS, USP34, OGA, CREG1, FAF1, CKMT1A, ERMP1, PPP1R14A, CLDN7, PTBP2, DDX10, RARS2, PDE12, GAPDH, BAG2, PSME3, PGM1, PNO1

Column: NIHMS1727190-supplement-3.xls-Upregulated_in_shBRCA1_OVCAR5-Supplementary_Table_S2_related_to_Figure_1_Significantly_upregulated_and_downregulated_proteins_in_BRCA1-deficient_cell_lines
Caption: by forced expression of BRCA1WT (Figures 1B, 1C, S1A, and S1B; Tables S1 and **S2**)
Genes (924): SSB, GPHN, ARPC5, DNAJC9, CTNNB1, YBX3, ZNF143, ISG15, SCIN, SNU13, DNAJC10, SDF2L1, CHMP4B, COX20, GPALPP1, PKP3, COX7A2, TGFBI, ASAH1, HNRNPL, MCM3, GMPPA, IFIT3, HMGCS1, CUL2, CKS1B, SPATS2L, WDR5, NDUFB3, MPHOSPH10, DDX1, PSMB10, MYH14, MGMT, TIMCC, DNAJB1, PPA1, PPP1R7, TNS4, IFIT5, RFC2, CCDC91, ZNF622, SLC4A1AP, MCM4, DNAJB11, FDFT1, TPM4, HSF1, ARFGAP2, SMPDL3B, UBA6, SAMHD1, YARS1, MBP, ACOT11, NDUFS5, LIMA1, CLTB, TPD52L2, CDK11B, COG1, PRPF40A, DYNLT1, CARS1, GNL3, CUL4A, SLC25A24, PHC3, BLVRB, UTP14A, UTP4, ERLEC1, PLS3, CPSF4, ITGA6, ARHGEF16, ZCCHC8, AFG2A, AP2B1, PDCD10, NAGK, GRHPR, HTATSF1, CLUH, ZFAND1, ITGA2, PDCD6IP, THOC1, NEDD4L, TRIP6, EIF2S1, AP1B1, ASCC2, TTC27, FHL2, HMGN3, ARMCX3, FUCA2, MET, BCL2L1, MRTO4, TSLIG3B, ABHD11, ARPC1B, LGALS8, NDUFB1, IRGQ, ESRP1, NHSL3, GSR, TRIP10, DNPEP, ERO1A, DHFR, FLNA, OS9, TJP1, RNF113A, EIF2S2, SIGIRR, FAM111A, PTGR1, ST13, DSP, ERLIN2, ARPC2, ITPRID2, CIAO1, WDR4, ZNHIT3, COPS3, SET, COPB1, IFI35, SH3BGRL2, BZW1, RTCB, HDGF, EWSR1, UBE2I, HELZ2, GRHL2, RNPEP, TUBG1, RBMS2, YBX1, PRKRA, PRPSAP1, MYO5C, TPD52, RASA1, ADAP1, MYO1E, TPD52L1, CHORDC1, NIBAN2, FARSB, UBXN1, NBN, DOCK9, ALDH16A1, DYNLRB1, CEP192, CKS2, PLEKHA7, NMI, LCN2, MCM6, CAPRIN1, PCM1, PDAP1, MPST, KLC3, MAPK13, RTRAF, LXN, PSME1, SNCG, DSTN, CAPN1, IKBKG, ACTL6A, NBEAL2, ARFGEF2, RCC1, CASP6, TRIP4, AGR2, EVPL, NUMB, ADNP, NAGA, MOB2, CNOT2, AURKA, ITGB4, BID, PRKAG1, CKMT1A, PFKL, OGFR, NCK2, PARN, CEBPB, RBBP5, KARS1, S100A14, AAMP, GRK2, ANAPC7, EPCAM, DPY30, PRMT5, PTRH2, F11R, AGFG2, RARS2, CDC37, CARS2, CHMP2A, S100P, DRG1, GLB1, NEBL, RPS6KA1, POP1, ZHX2, RGCC, GFUS, CSNK1A1, INPP4B, MICALL1, PLS1, TIMM13, ERAP1, NKRF, MSH2, CCDC6, SORBS2, C6orf132, ITGA1, FUCA1, PYCARD, CBR1, PCDH1, ABI1, LGALS3BP, RRP7A, GMDS, WDR44, TUBA4A, SVIL, REPS1, MFN1, LMO7, TIMM8A, LACTB2, PRC1, SPECC1L, APEH, MTHFD2, LGALS3, PRPF4, SH3GLB2, CTSH, RARRES1, ATXN10, NDUFA7, SYNRG, ZC3HAV1L, RAB11FIP1, SERPINB5, UBAP2, MCTS1, PLPBP, PTPRK, RRS1, RPIA, EIF2AK2, CTNNA1, AP1M2, MYO1D, OCIAD2, EIF6, ENOSF1, TRIM28, NDUFS6, FYCO1, AKR1C2, NELFB, ARHGAP29, NKAP, SERPINB9, LSG1, DDX54, IL18, DDX23, PPM1F, SCARB2, TBC1D2, SF3B2, LAMC2, SPTBN1, PITPNB, SHMT1, TES, ANXA3, RBM10, SOD2, STAT3, CSTF2, NIT1, CTNNBIP1, MCM5, AARS1, ARPC1A, EIF3A, FAM50A, COXFA4L3, C1orf174, BLTP3A, SPIN1, HMGB3, SRXN1, PARP14, HDAC7, CGN, CAPS, PPP4C, OCRL, TICAM2, NDC80, HIP1R, CLP1, TMEM126A, S100A2, AIFM1, MUC4, HAT1, CERT1, LANCL1, ACP6, TJP2, RNASET2, FKBP3, FRMD8, PRKRIP1, CD55, WDR74, MYH9, CTPS2, PGM2L1, POLB, SMC4, CHMP5, RAP2B, REXO2, ILKAP, VRK1, BTF3, FMR1, TOMM22, PRKCD, PARP10, SLC12A2, NCOR2, ACO1, TBL1XR1, NENF, CIB1, BKGD, ITCH, NDUFB7, TXNIP, ABRACL, PRPF38A, PARD6B, PHGDH, CDA, VPS28, ANXA4, MYO1B, NFKBIB, FTH1, CTNND1, UEVLD, IRS1, STAMBP, LYPLA2, APOBEC3C, HNMT, ASS1, CD2AP, PPP6R1, SPINT1, SFN, AKR1B1, KRT19, ARPC3, GCLC, STRN, ADPRS, EZR, LRRFIP2, ITSN2, ARHGDIA, RSL24D1, SMCHD1, EHD4, CROCC, FDPS, JUP, MED25, EIF4EBP1, ITGAV, TOLLIP, RCC2, HERC4, TACSTD2, IVL, ALDH1B1, STK3, NDUFS4, UFD1, ACTR2, PARP9, MYCBP, ABLIM1, YWHAB, GRWD1, ADSS2, PSMC1, CSNK1D, EIF2S3, PTGES2, OXR1, NAMPT, MYOF, AGO2, CSTB, LYPLA1, PPM1B, C15orf40, TRADD, TRIAP1, TARS1, SCLY, TRIM16, DCUN1D5, HSPH1, PSMB9, SCYL1, THOC5, GSN, PNKP, TGM2, SUMO1, PMM2, HCFC1, PDIA6, GPKOW, CLMN, DPP3, CRABP2, DIAPH2, ANXA11, DTX3L, FNTA, ARHGEF5, SMN1, CHTF8, CHMP2B, ACACA, GCA, LLGL2, S100A16, EPS8, PGM3, POLA2, GMPPB, PDXK, DDT, MISP, USF2, SLC20A2, SPTLC2, TPM1, EIPR1, STARD10, AP1G2, PLAT, PLXNB2, PML, RANGAP1, GORASP2, EIF5B, CD109, SLK, NELFA, DARS1, ACSS2, ALDH3A2, EPS8L2, PEF1, TSTD1, IRS2, KIAA1217, EIF4A3, DIAPH1, AURKB, MTX2, SREK1IP1, LAP3, ELMO3, COPS7B, PLEC, AP1G1, NCOR1, YLPM1, SUSD2, TK1, SH3KBP1, NCKAP1, RPE, ELF1, MELTF, S100A11, NPC2, SSR4, GOLGA3, MORC3, SRRM1, SEC14L2, HK2, PRXL2B, CHMP4A, GCC2, CLIC5, MAP4K5, UBE2G2, TCEA1, WDR77, LY6D, ADGRF1, IFIT2, ALDH3A1, MPP7, NUCLEOLIN, RINT1, YWHAH, PIP4K2C, CYSRT1, KIAA1671, GPD2, FASN, SSH3, RRM2, GOLGA2, NARS1, RBM8A, CHMP1A, ZMYND8, IRF9, PEG10, SMC2, ESRP2, PATL1, LSM1, CAMK1D, MTCL1, TRIOBP, ARFGAP3, PM20D2, SAMD9, MTX1, EPB41L1, PRKCI, SACK1H, TIMM10B, IDH1, SQOR, NAPG, DDX17, IRAK1, MYL12B, LMNB2, DSG2, MVK, GART, JMJD6, BCAS1, SSRP1, WASF2, PPAN, F3, PPL, PYGB, AKR1C1, CHAF1A, EPRS1, G6PD, C1D, OCLN, TOM1L1, CCDC127, STXBP2, UQCRB, OSBP, WDR1, CCDC137, SWAP70, PLEK2, ASNS, SCEL, CNN2, NUP188, CAPNS1, ACTN4, RRP1, MYD88, PSME2, ANXA9, CNOT11, UBE2L3, PIN4, CAB39, TACC1, FN3KRP, SERPINB2, ACAT2, LRATD2, ATIC, TAGLN2, SF3A1, NDUFB2, PPP2R1A, FARSA, HDLBP, HINT2, CNOT6, EPPK1, ASF1B, MROH1, OSTF1, PDLIM5, GRB7, DPYD, MAP7, CYB5A, SRM, GLUL, NDUFA8, BAIAP2L1, CDK1, TBL3, UBE2L6, MCM7, NDUFA6, SH3GL1, EPS8L1, INPP5D, UQCRFS1, PSMC6, ACSL4, AGL, MEMO1, PKP2, AKR1C3, SRP9, COG5, CBX4, CCNB1, PKP4, LGALS9, STAG2, ABR, EIF3L, BROX, MPRIP, APPL1, GTPBP1, CARHSP1, MED15, STAT2, PTPN6, ARFGEF1, DCUN1D1, CFB, SP100, EDF1, MX2, ZNF185, XDH, KIF11, RPS5, DCAF11, POLDIP3, CAST, ARHGDIB, DERA, HSD17B10, NDUFA2, MX1, FAM120A, RFC3, MICU2, CBS, CDC26, SFXN3, RAB25, EHBP1, PGD, NDUFA11, PACSIN2, RIOX1, ASH2L, CASP8, PRPF8, HEBP2, NDUFB4, CSNK2A2, PFKFB2, GALM, LAD1, DDX27, VGLL1, GLA, EHD1, RND3, HPRT1, RPL5, ZW10, TRIM25, CNDP2, SPTAN1, CDK2, HNRNPA3, UBA5, AHSA1, CASC3, MYO6, IFIT1, CRIP2, TAOK3, HOOK1, RNF213, ST14, AKAP17A, LIG1, EIF4G1, MCRIP1, SLFN5, PROSER2, ARPC4, PABPC4, MUC5AC, GSTT1, PPCS, NUDT4, TYMP, APOL2, SRSF1, SCRN3, RPLP2, NDUFA10, NT5DC1, BPNT1, TEAD1, ALDH1A3, CDC42BPG, AKAP8, NELFCD, PABIR2, PADI1, PDXP, LRBA, FGD3, ZC3H15, SNX18, ACBD3, RAD50, TALDO1, NEK7, MAP2K3, ANAPC15, TAB1, NAP1L4, ADK, RPS9, PREP, RIPK2, DUT, NDUFA12, VAMP8, ASCC3, C11orf68, GIPC1, HSPB1, VPS4A, KIF23, TIMM8B, ALDH1L1, RPRD1B, SH2D4A, AKR1B10, TRIR, NSUN2, VDAC3, EIF3E, PSAT1, ACP1, LARP7, PDE5A, TRIM47, CNOT12, LSR, PTBP3, ANXA1, SNX9, NIF3L1, HOOK2, UCHL3, CDK5RAP3, RTKN, UBE2N, SH3GLB1, LTA4H, PSMD10, UGDH, ARHGAP1, MSH6, CAPN2, PTPN12, TTLL12, KIF2C, SACK1D, MLPH, WDHD1, GALK2, SAMM50, BCL10, NPEPPS, CHKA, STAT1, C1orf116, TSN, SNTB1, PALS1, WDR43, IFIH1, RDH14, STK39, UGP2, RPL36A, SPAG1, PATJ, BAG4, SCAF4, PDXDC1, MAPK1, OAS1, DBI, OLA1, SPTBN2, RIGI, RTL8A, GSDMD, SART1, PCYT2, CEACAM6, WDR18, RBM47, DHRS9, GPI, SVIP, TRMT6, CSE1L, NUP50, MCM2, GPS2, MUC20, PPP4R1, CASP4, PPP1R13L, ARPC5L, NFATC2IP, BAD, UBL4A, TST, CTTN, GDI1, RALY, PAWR, CUL4B, SH3BP1, SEC23B, RNF141, CA13, AHR, SND1, NOL11, TJP3, BCLAF1, RPP30, EIF1AX, PPM1G, TPBG, IGBP1, NUDT19, TBC1D17, SPC25, NAPRT, TAF15, SRPK1, SAFB2, CLTA, CDH1, PSMB8, GTF3C5, GNPNAT1, NELFE, NIP7, FAM107B

Column: NIHMS1727190-supplement-3.xls-Downregulated_in_shBRCA1_OVCAR5-Supplementary_Table_S2_related_to_Figure_1_Significantly_upregulated_and_downregulated_proteins_in_BRCA1-deficient_cell_lines
Caption: by forced expression of BRCA1WT (Figures 1B, 1C, S1A, and S1B; Tables S1 and **S2**)
Genes (826): PURA, KIF3B, CCDC124, NUB1, SLC39A7, ECHS1, CAT, LRP1, ATP6V1C1, SNX2, SIL1, PIN1, TRPS1, RAP1B, FOXK1, ITGA5, VPS36, LANCL2, PACSIN1, NUBPL, S100A1, H3-3A, DPP7, CIAPIN1, TM9SF4, HYPK, P4HA1, ATOX1, HOXA3, ATXN2, DNM1, STXBP6, GNA12, SYNPO, HIBADH, KPNA6, TFRC, ALYREF, SNX12, NUDT1, MRPL23, YY1, TXNRD2, MPI, ATP5F1A, AIP, ACOT2, TATDN1, ATP6V1D, CFDP1, PAFAH1B2, BLMH, C12orf57, RGS10, STXBP1, VDAC2, CHLSN, RAB21, PTMS, QKI, GFM1, APRT, PKM, CPT2, CA2, DNPH1, PHLDB1, BCKDHA, ARHGAP26, CUTC, HYOU1, TRNT1, HACD2, ATP2B4, PIR, AK2, HSPA9, PYCR2, GRSF1, H4C1, FKBP9, POFUT2, OAT, CRTAP, PLEKHA5, MRPL16, IGF2BP3, PBXIP1, RPL9, SCAMP3, LIG3, YKT6, PRMT1, BCAR1, HMGB2, NCLN, AGRN, RNF20, ELOVL1, P3H4, IFI30, ANXA5, DFFA, ACADS, BCKDK, POFUT1, SMARCC1, SDHAF2, RRAS, AP2A2, HSBP1, PEA15, FLYWCH2, MRPS15, ATP1A1, BLVRA, TXNDC12, PLD3, HEXA, CEP170, MACROD1, QDPR, THEM4, BCAM, GRPEL1, FBXO2, H6PD, ECI1, NSMCE2, GSDME, LLGL1, FSCN1, FAM114A2, CENPV, BCAT2, G3BP1, TXNDC5, COQ6, GCN1, PPAT, PPP2R5D, HSP90AB1, NT5DC3, MRPL3, SDR39U1, HLTF, FASTKD4, GLS, SETD3, SMAD3, SUN1, FLNC, MRPL45, VIM, MYCBP2, MSI2, DDX19A, TIMM10, TELO2, TRMT112, CAVIN1, TMPO, RPL23, ERGIC2, PC, UTP6, PARP1, CALB2, PHLPP1, SULT1A1, ERBIN, RIPOR1, KBTBD2, ETFA, CDKN2AIP, MSN, COQ5, CTPS1, STOML2, SEC31A, PCYOX1L, HNRNPR, MYADM, MLH1, TMEM109, ALDH9A1, USP25, PPP1R12A, UACA, MLF2, CHTF8, ATP6V1G1, ATP13A3, NQO1, AHNAK, DBN1, ITM2B, INF2, MME, WFS1, TBCB, DAGLB, TCERG1, EPM2AIP1, SLC30A1, ANXA6, NEU1, KPNA1, MYH10, UROD, P3H3, FHL1, GBA1, PPIA, ETHE1, OGA, CDC42BPB, ANO6, DLD, AK4, SKP1, FABP5, GNS, PTRHD1, GAA, GABARAP, CDC50A, NECTIN2, FKBP4, RFK, RMDN3, TXNL1, HACL2, GPSM1, ITPA, IGF1R, TOR1B, CHD4, LSM5, EIF5, ZNF787, EIF4G3, APP, GOLIM4, SYNM, DRAP1, SHMT2, ERC1, LIMCH1, CREG1, ATP5MG, NHLRC2, TXNDC9, S100A13, PHLDA1, ATP5F1B, FAM3C, PYROXD2, MAPK3, PPP2R1B, QPRT, EIF3G, LUC7L2, CZIB, RUVBL1, MATR3, ARL3, LAMA5, FAF2, PEPD, MCAM, PRKAR2A, TPP1, PDHB, SETD7, MAGED2, TACO1, ISOC2, DNAAF10, CCT6A, IGFBP4, BOD1, PLOD1, EHD2, PDS5B, MTIF3, APPL2, CIP2A, ROCK2, GGA2, VAMP3, TYMS, PRCP, ITGA3, DDAH1, MRPL14, ADAMTSL4, VAT1, PODXL, BAG3, MAX, GNAS, SARS2, CUTA, PDHA1, SUCLA2, ALDH4A1, DLST, ALDH2, ORMDL1, APMAP, ACOX1, TUFM, MRPL48, PDLIM4, BPHL, SFXN1, TUBA1A, PPOX, DBT, LYRM4, MRPL12, KLC1, ACY1, ACADVL, ATP2B1, ASAP1, GNG12, DCAF1, STARD3NL, RAB8B, NECAP2, RCOR1, PFAS, CD81, ABCF1, LAMC1, NOC3L, HAGH, FOLR1, PCMT1, NIPSNAP2, PYGL, MRPL9, ARHGAP35, DYNLL1, FTL, TFB1M, DNAAF5, SUMF2, DVL2, SLC25A6, CHCHD2, CALU, NR3C1, RTF1, HIP1, GPX4, HK1, FARP1, CADM4, LRPAP1, CTSA, DNAJC19, GLG1, XXYLT1, TPM1, PI4K2A, MACF1, TUBB6, APLP2, OSBPL3, ATP2A2, YARS2, ABCE1, SARDH, MRPL41, NXN, CARD11, PLCB4, LGALS1, VDAC1, LOXL2, SRSF5, TDP1, STOM, DHTKD1, FKBP14, DHX30, KIF20B, GSTK1, AMOTL2, QNG1, EFR3A, ANTXR2, MAP3K20, PDPR, HADHB, UBA2, IKBIP, SIRAL1, NUP210, ARRB1, IDH2, TRIP12, NT5E, ALCAM, CS, COL6A1, ADA, FIS1, TBCA, EIF3B, PAK2, ERAL1, NUBP2, CRIM1, NFS1, ACTG1, H2AZ2, UBE2O, HMGCL, UBE2Q1, PRKAA1, RAB31, RO60, GLRX3, BAX, NUDCD3, ESF1, ARAP1, ADARB1, ACBD6, TUBB3, PYCR1, ARHGAP18, PHLDB2, SNX8, MRPL39, PIKFYVE, RASA4, CALD1, DRG2, ATP5F1D, BANP, COQ9, PALM, TUBA1C, MDH2, SLC25A13, HNRNPK, CAMK2D, GAPDH, DBNL, STK10, YTHDC2, CKAP4, AQR, ARHGEF2, CDK13, EPB41L2, MTSS2, FERMT2, NOSIP, MTOR, REEP5, CD63, C8orf82, NAA15, GNAI3, CSRP1, PLCG2, FAHD1, PHB2, CDC42, L1CAM, QSOX2, SLC2A1, SPARC, PLCG1, AXL, DECR1, TPPP3, PALM2AKAP2, NRGN, GNAI1, SCRN1, UBE4A, SLC25A11, FLOT2, MAD1L1, TUBB4A, ELOB, SNX5, DUSP3, NUCKS1, TAX1BP1, OPTN, ZCCHC3, CSK, CLIC4, DCXR, AHNAK2, SRRM2, TMEM43, MAPRE1, PCCA, RPL36AL, HEXB, PLOD3, SH3BGRL3, MRM2, DDAH2, EXOC2, PPIC, PMVK, ENO1, THYN1, ATP5F1C, METAP2, ACAT1, TUBA1B, KANK2, NDUFAF4, PSAP, MRPL22, ENO2, ETFB, KIF2A, RBBP6, NMT2, MT1E, PRDX5, KRAS, ATP6V1A, DECR2, PTCD3, PHPT1, FOXK2, ATP6V1E1, MRPL24, UNC13D, CEMIP2, GNAI2, DDX47, GCDH, DPYSL3, ATP1B3, NIPSNAP3A, ATL2, ILF3, HNRNPU, SEC23A, GTPBP4, SBDS, CRYAB, TUBB, TOMM5, B2M, TCOF1, FLOT1, HNRNPUL1, CHTF18, LYAR, RUFY1, RHOT2, OPA3, NUFIP2, TRAP1, CCN2, UBAP2L, NOTCH2, NUDT5, PPP2R5C, NEK9, TNFAIP2, NLN, AVL9, PRDX3, SQLE, MT2A, TLN1, HSDL1, PPFIBP1, SSBP1, MRPL10, IVD, BAG2, EIF1B, GGH, MICALL2, ERGIC3, LARS1, RIPK1, ABHD14B, CMPK1, GLUD1, WNK1, PTGR2, TNS1, C5orf24, P3H1, GNB1, ALDOC, LARS2, IMPA1, SIRT5, PON2, S100A4, TMEM263, GSTZ1, YME1L1, SNF8, RNF2, AK6, TMEM106B, PRDX4, USP5, PDE2A, ADGRG6, GALE, P3H2, EGFR, MXRA7, ACADM, CHD1L, CYP2S1, CISD3, PMPCB, PPP1R10, TOMM40, POGLUT3, PDIA5, MTDH, LRPPRC, NDUFS2, CKAP5, NES, STX8, CFL2, ECE1, CRAT, HSPA2, CAVIN2, SAMD4A, FCGRT, LASP1, PHB1, ESYT1, UAP1, PPME1, PRKAR2B, TCF25, MTMR2, GDA, DNMBP, MRPS27, NOMO2, FXR2, ZNG1A, ECH1, RRAGC, RPAP3, ENAH, ALDH3B1, ZDHHC20, PIP4K2A, VPS18, NHERF1, TAF10, RABEP1, HP1BP3, MAPT, LPCAT1, ESD, OGDH, DGLUCY, ATP6V1B2, LUZP1, COX5A, ECI2, TKFC, CAMK1, PRKCA, RNF40, SDF4, AKAP13, ICAM1, RBM22, JAK1, VPS11, B3GAT3, EPB41L5, CD44, PXN, MRPL20, OSGEP, PRKACA, DCAF8, GTF2E2, HIBCH, PFN2, GAMT, PAFAH1B3, PI4KA, BIN3, RPA3, PAPSS2, GGT1, GALK1, TMEM245, HARS2, CYB5R2, LRCH3, ACO2, HKDC1, SCAMP1, MRPL27, FAM91A1, CENPF, GNPDA1, HNRNPA2B1, MOV10, SELENBP1, LHPP, AKR7A2, TIMM44, ASMTL, H2AC11, BCKDHB, VPS16, DCBLD2, PROCR, TRIM32, HADHA, C8orf33, RTN3, CAP2, MTFR1L, PCBP2, DLAT, EEF1A2, BSG, SEC14L1, SLC16A1, EXOSC10, LAMB1, DNAJA3, FKBP10, UBA1, SLC3A2, WIPI2, STMN1, TP53BP1, APOE, DARS2, RPN2, MED18, CCDC88A, FXR1, SH3PXD2B, DDX10, IGF2R, FN3K, HLA-A, KHDRBS1, SQSTM1, EHHADH, HMGB1, NCEH1, CKB, SRPK2, SEC22B, CLPTM1, SDHB, LRWD1, PLIN3, FECH, ECM1, NNT, AKT2, AKT1, SCPEP1, NRAS, SRA1, ARMC6, MAP2K2, MRPS7, COX4I1, PLBD2, AKT1S1, MRPL21, TOM1, MTPN, SERPINH1, RP2, TNS3, PMPCA, GPX1, DR1, FKBP5, ATP5PD, PRKAR1A, TTC4, NDRG1, HLA-B, HSD17B4, NOL3, HUWE1, L3HYPDH, MRPL1, TUBB2A, HSPA4, RPL17, SDHA, ENG, ISYNA1, MAPKAPK3, TUBB2B, CYRIB, TSFM, TOR1AIP1, GATD3, ALDH5A1, BRAT1, PURB

Column: NIHMS1727190-supplement-5.xls-Supplementary_Table_S4-Unnamed_1
Caption: in BRCA1mut and HRD HGSOCs. We found deletions in genes implicated in DS/IFN signaling (**Table S4**)
Genes (21): ISG20, IRF7, MX1, CCL5, IFI44, IFI6, NFKB1, IRF3, IFIH1, IFI16, IFIT2, OASL, DHX58, ISG15, CXCL10, IFI44L, RIGI, STING1, IFI27, IFNB1, ZBP1
